Paper: PMC11658306 (part 2 of 2)
Source: Rummagene, which extracts columns of genes from supplementary tables. Genes are given as human symbols even where the study used another organism, and not in the table's order.

Column: 12964_2024_1977_MOESM2_ESM.xlsx-Table_S12-Supplementary_Table_12_Differentially_expressed_genes_between_the_high-_and_low-ACTL6A_expression_groups_in_training_set
Genes (1636): AGRP, CXCR3, PRAP1, SRD5A2, TTC24, ANKRD23, TSPAN11, LIMS2, PSORS1C1, POU3F1, SLC34A3, STPG3, COLQ, TCHH, RTP5, A3GALT2, OR5C1, PCDHGA7, PROC, KHDRBS2, CARD11, GRIN3B, RBP4, DRD2, RETNLB, POLR2G, CUBN, TMEM72, TNNI2, SERPINA9, GH1, SLC45A1, OR10AD1, NDST4, PRIMA1, CEBPD, FAM90A1, GRHL3, PCDHAC2, ENPP7, EXTL1, DRD4, CACNB2, MRPL30, GRID2IP, H2AC11, JPH2, SLFN12L, PYGM, TIAM1, VENTX, VXN, ISX, LINGO3, LCN10, UPK3B, AKR1C4, FCRL3, GAL3ST2, TSKS, ZNF683, RSPO1, TSGA13, TENM3, MUC5AC, H1-1, SAMD3, FER1L6, SPTBN5, TPTE, TAS2R50, ANO7, ANKRD11, IFNA21, TREH, NCOR2, GAR1, TNIP3, PHF24, GALNT13, APOA5, LAG3, SPATA46, NALF1, PRDM16, BLK, WFDC2, CNKSR2, PCDH7, PTPRH, THPO, MPIG6B, NTRK3, AMY2B, CREB3L3, IZUMO1R, ANO3, CLDN25, HPX, ITGAL, CA7, SLFN14, SERPINA7, KLHDC7B, OXCT2, CNTFR, DNAH1, MOGAT3, NKPD1, CEND1, PRAMEF2, GATA3, RGS9, HIVEP3, SNRPF, SLC22A13, TBC1D10C, LHFPL4, ALPL, TSSK1B, FABP9, TCIRG1, OR51B5, POU4F3, NOD2, ESPN, NPIPB5, RUFY4, NEB, SEC16B, ST6GAL1, ESRRB, MYO7B, CYP3A7, FOXL2NB, CBFA2T3, CACNA1C, DBH, ACTN3, PDE4C, KCNC1, TSPYL6, GPR37L1, FBXW10B, SBK2, NECAB2, C1QTNF12, ASCL1, FAM135B, MUC20, PRKCQ, KLF2, GP1BB, HIGD1C, BEST2, CNTNAP3, TRPM2, PLAC8L1, CYP2C19, RPL35A, PM20D2, ETV3L, CDRT15, ACKR5, DNAI2, PRCD, CCDC88B, MUC16, PGBDF, PNPLA7, CIMAP2, GALR3, OSTN, SCRT1, NLGN4X, COQ3, H3C12, GOLGA8Q, ESCO2, PPEF2, SESN3, CCDC166, ALOX12B, RNF183, PROZ, IGFALS, SRRM5, SPMIP3, ATP5MC1, KRTAP5-7, PIK3CD, PAH, OR1Q1, SNCB, ACRBP, PCLAF, OBSCN, ZSCAN5B, SLC4A9, C8G, SPDYE16, NYAP1, SCX, SLC46A2, ACOX2, ALK, WNT16, TRIM73, HOXA6, ASIC3, TMPRSS3, SYTL1, GRIFIN, ATAD3C, LAMTOR5, STARD3NL, KCP, UNC13D, GPR25, CETN3, BMP4, JPH3, PPA2, ZNF90, SNTG1, GTF2A2, CD7, PZP, MED31, CLDN9, ABCC8, SLC35G6, CCR9, NRN1L, CASTOR2, PLEKHF1, SIGLEC15, DISP3, NOG, SOX10, GJD3, PROP1, CADM2, UBL4B, DNAJC5G, SMTNL1, GLT1D1, SPEG, CCR10, PRB2, P2RX5, KRTAP16-1, CYP3A4, ASB18, LSMEM2, ANGPTL8, SPCS2, NPIPB6, RPS27A, SPTSSB, MYO1F, MYBPH, FAM229A, RASL10A, ARMS2, CCL27, SH3TC1, FAM209A, CRYBB2, SORCS1, MYO1G, ACCS, MYO15A, DUOX1, ZC3H12D, INSYN2B, IFNL2, GRIP2, SERPIND1, POU5F2, UBQLNL, CLEC17A, TAS2R13, MT1H, MYH11, COL27A1, PLET1, RGN, OXER1, PIK3R6, GALR2, AEBP1, PTPN20, PTCHD1, SLC25A2, HCRT, KRT72, BCL11A, MBOAT4, CABS1, VSIG1, MTNR1A, DOK7, DUSP26, TFR2, DTHD1, XKR6, GCGR, DLGAP3, CGB7, TREML1, EVC2, BAAT, KCNV2, NLRC3, GOLT1B, NOTCH1, CARMIL2, OXT, PDZD7, SKOR1, IFFO1, GPR52, ATP1A3, DNMT3L, KLKB1, KRTAP5-1, GABRR2, BRINP1, CA6, SORD, ITIH4, ARHGAP33, NUTM1, GOLGA6A, ARL13A, COL4A4, SCN3A, SLC38A8, SPDYE4, C1orf105, MS4A14, PKIB, CCDC187, HEPACAM, HSPB8, CIMAP1B, SULT1A2, TCF7, CYP1B1, L1CAM, HHIPL2, NLRP6, MGLL, GGN, IL17C, TSPEAR, RIPPLY1, ENPP6, MEAF6, HAO2, EOMES, TSGA10IP, SLC26A5, SLC39A5, GPR18, TM6SF2, LRRTM2, PTGER2, FAM186B, FREM3, CBLIF, ERVW-1, GPR68, CIMAP1C, TAS1R3, SPACA4, MTX2, APOL5, GLRA1, DNM1, BEST4, HSPB7, AGAP5, ASIP, CNTN2, LCN12, MSLN, NKD1, BIRC7, REM2, GARIN1B, IL22, SLC22A11, PCDHA9, OMG, F5, C2CD4B, HMCN2, REC8, ATP5MG, ARHGEF28, CYCS, AKR7A3, RNF112, VWCE, ASPG, SOX5, GUCA1A, ECRG4, KRT83, DTX1, PATE3, ZNF575, PCDHA10, ANKRD24, WFDC5, DLEC1, BMP2, GMNN, DOC2A, FXYD1, SCN2A, MROH2B, PCDHB9, TTC36, CYP3A43, RHPN1, VSIG8, CDH2, MYH7B, STH, CPNE9, DNAJB13, AMELX, RCHY1, PGAM2, PLP1, RASGRP2, C20orf173, PRKCG, GTF2H2, ANKRD30A, MAMLD1, C8A, TLCD3B, MYRFL, NTN5, CA10, PAX5, GPR12, HYAL1, KPNA7, MST1, TTYH1, FNDC9, FLG, ADH6, LGR5, DCHS1, HAPLN3, KLHL30, APOC4, SHISAL2A, DEGS2, CDH15, ARHGAP9, MAST1, NXF3, CYP2C9, C4orf50, PCDHGB7, ERMN, NCAM1, NOL4, PARVG, SLC17A9, PTPRCAP, DOCK10, GPR3, RNF113B, MUC5B, MAP4K1, CYP8B1, ABO, SMIM26, ABHD16B, CHGA, ODAPH, NIBAN3, CHRM5, SCNN1D, OR8G5, PRSS48, CDH4, TFB2M, ONECUT1, FAM47C, CYP21A2, SPDYE2, IER3IP1, HSD17B3, SSC5D, HSPG2, RAD51AP1, HSPB1, VWA2, LRRC66, CYP17A1, RBP5, PRH2, PCSK1, NDUFA1, CROCC2, F7, PLCB2, AMELY, IFITM10, CD6, SHB, GCK, RASGRP4, H2BC7, GPBAR1, SEBOX, CACNA1I, LRRC74A, CYS1, PCDHGA9, NALCN, ATG16L2, PLD4, ABCC6, COL4A3, PAX2, PEX7, CXCL3, RAD51AP2, KCNH4, RYR1, FMN2, CCDC63, NDUFA8, JAKMIP2, PRELID3B, BSN, SFN, RPL21, SLC6A16, ACSM2A, SLC9C1, OR52B6, GGCT, RUMY3, HR, LAT, MPC1L, OR51I1, AKNA, SLC2A2, TRIM55, TSPAN16, TULP1, OR6A2, CYP2D6, GYS2, MSMO1, LEAP2, CROCC, SLCO1B1, SLIT3, CITED4, TMEM278, WFIKKN1, ADAMTSL2, P2RX6, MUC4, NPHS1, TPRKB, FBXO39, KCNS1, AIF1L, C11orf91, PPIAL4A, MS4A10, OIT3, PCDHGC4, CNDP1, NFKBID, TAS2R4, CRYBB3, KCNK12, PLEKHG5, MICALL2, DNALI1, ATOH7, WFDC1, ITGA7, RAB27B, SDHC, HMX1, NDUFB5, CHRNA10, DRD1, CARD9, BCO2, CRACR2A, AMZ1, COL4A5, COL11A2, P2RX2, PCBP3, RPS3A, SEPTIN1, GLYAT, SPATA31G1, PATL2, C4orf51, PFDN4, TOGARAM2, CHRND, RDH5, BOLA2B, TAS2R3, AICDA, GRIN2C, FAT1, KCTD4, EME2, SLC13A5, SORCS2, FER1L5, MICOS10, DNAH2, POLN, AHNAK2, JAK3, KDM4E, MLF1, TSHR, TERB1, SIX1, B3GAT1, FMNL1, CDHR1, ITGB4, CES4A, CRACD, PRF1, EFHD1, CYP2C8, GCM2, H2AZ1, FAM20A, EN1, GTF3C6, NPIPB11, COX16, CACNA1F, ABCB11, PLA2G10, IL5, BAIAP3, HSD17B13, BRINP2, PODNL1, AZGP1, EXOC3L4, SLC17A2, CIMAP1A, MADCAM1, ADGRD1, MROH1, AGR2, TMEM229A, TTN, PMFBP1, SPDYC, OAT, MAPK8IP3, RTBDN, CHST13, PCDHAC1, TG, CRIP3, PVALB, MPPED1, RNF157, ERVMER34-1, PRPH, CACNG4, LHX3, ACTL6A, TMEM89, LAMA5, NMRK2, SPDYE1, IL27, KIF12, C1QTNF4, NTF3, TMEM200C, NKX2-8, PLG, C3orf22, MT1A, SUMO4, SSTR3, H2BC18, TMPRSS6, ITGAD, MLANA, SCT, PNMA3, ASXL3, BICDL1, ACAP3, SELENOT, SLC6A1, OR52M1, GOLGA8K, C2orf66, ROBO3, TXNDC9, POU2F2, WDR17, BMPER, NLGN3, CELF6, C22orf42, SLC12A3, HORMAD1, SYT8, LDHAL6B, SEM1, CTRL, PLEKHG7, OR51B4, C20orf144, PRDX3, ADRA1A, ALS2CL, SLC30A10, CYP4A11, VSX2, CPNE7, ACOT12, IP6K3, SLC25A47, SYN1, CACNA1H, RIMBP2, UBE2T, OCA2, MZT1, PCDHGC5, TAF13, PLCG2, HSFX1, WNT1, TUBB1, GPN3, CCKAR, GPR75, ADHFE1, OR2AE1, CAPN14, RSL24D1, ABCC3, NDUFB6, MYO1A, BRSK2, PTGDR, SPATA21, SEPTIN12, NPIPB9, RPP40, TMEM258, OPRPN, RPS18, STAB2, ASIC4, SHANK2, TCL1B, ADARB2, PITX2, SLC22A1, GNG10, RHOF, SH2D2A, REC114, TXNDC2, PNLDC1, TMPRSS9, ASCL2, CGB3, NPPA, ADAMTS17, CFD, COL23A1, HSF4, OR5B21, ZNF516, BTLA, FAM3D, ZIC1, RDH16, OR51I2, WDR97, ADAMTS6, PCDHGB3, ADGRG5, SLC47A2, H1-7, ALOX5, KLRC4, TXNDC17, NKX6-1, NPIPA3, TRUB1, CPO, PLEKHG2, PDSS2, TBX21, CNTNAP3B, LENEP, SAXO4, MRPL13, STX1B, CTRC, MUSK, KRTAP13-1, INSRR, TTC16, FBXL16, HORMAD2, NEURL1, H4C5, LGALS14, MAP1A, SNTG2, BHMT, FLNA, EPCIP, MRPL33, EEF1A1, TXK, GOLGA8H, MFSD2A, MYO7A, LAMC3, C16orf90, ITGAX, CACNG1, NMUR1, KIR2DL3, ATP4B, MMP23B, CLDN7, FFAR1, MAJIN, PLEC, FLACC1, CNIH1, CCDC196, SLC18A1, KEL, TTK, CYP11A1, ZNF804A, STMN1, FOXC2, WDFY4, MMP17, CBX3, B3GALNT1, RSPH6A, SEMG2, SNRPG, PCDHA13, ASPDH, PDE11A, TMC8, PRAC1, HHATL, CFHR3, DOCK3, SPIN4, IDUA, NR1I2, COX7A2, MIOX, ALDH8A1, FTCD, TRIAP1, LBX2, MTUS2, KIAA1755, PRAM1, ERN2, CYP4A22, HRH2, OSBPL7, FOXD4, ACTR6, GOLGA8R, SLC16A8, HIC1, MROH7, AQP2, MRPL50, SPATA18, IGSF23, AMN, ATP12A, PCSK4, GALNT9, PNMA8B, SMIM24, H4C4, QRICH2, CLDN2, NOXA1, C1D, SSTR5, ZBTB32, CSMD3, ABCG5, RIC3, ALDOB, RADIL, HAAO, B3GNT5, KCNA3, ADM5, PDZD9, PTPRN2, FGF17, A1CF, MC1R, ADAD2, FSTL4, NEK2, ZDHHC19, TNP2, KIF26B, GALNT7, LPIN3, SOX14, KCNG2, PRR33, FAM170A, ZAP70, NPW, GARIN1A, NAT16, ATP2B2, NKX2-1, TTC34, FOLH1, GABRE, CDCP2, S100G, H2AC13, KIFC2, SPMAP1, DND1, OR1L6, C2orf76, CPN2, CYP2A7, MEF2B, BARHL1, CEP295NL, TAT, GP6, GTSF1L, MGAT5B, FRMPD1, GJB4, MRPL47, INHA, CFAP100, MUC6, TAS2R46, DNAH17, MIPEP, OR4C6, GPR17, FBXW10, C19orf67, H2AC20, HSD3B2, S100A5, UBL5, HCRTR1, SMLR1, CXCR5, POMP, SEZ6, CENPQ, MYH3, CLIP3, VHLL, RASGRF1, MRPS10, CMTM1, RPL9, SAMD13, FGFR4, PRODH2, NPC1L1, PRDX1, GAL3ST1, ADAM33, ZNF831, FLNC, ZFAND1, TBX1, ZNF296, GRIK5, SNAI3, TAC4, AANAT, PRELP, YEATS4, ATG9B, DEGS1, RASAL3, OCM, ARRDC5, PHYHIPL, PIGF, RARRES2, AP3B2, PSTPIP1, ICAM5, LY6G6C, CCDC182, KLRC3, BCL3, TSPAN32, NEU4, KCNQ5, SECTM1, GNAO1, CABP7, RYR2, SOAT2, UNC5A, HAPLN4, NAT8, SNRPE, NUTM2F, PCDHGA11, LTK, HGFAC, JSRP1, ACKR2, CCDC17, TTLL10, SEC31B, GDAP1L1, AMOTL2, ADAMTS10, KIR2DL4, TMEM132E, RIPOR3, SLC22A25, PRSS37, GLIS1, OR1K1, MAP3K12, REXO2, MAPK15, SLC7A9, NPPB, GCSAM, MYADML2, PBX4, FABP5, OIP5, TGFB1, KNDC1, TLR9, FBXO41, DOK3, C2orf72, CCDC42, TNXB, PTGER1, MS4A4E, UNC13A, TMEM9, ASCL3, GRIN1, SCUBE1, SEMG1, VGF, LMNTD2, GPR160, TVP23A, PVALEF, LONRF3, MYBPC3, EGR4, PTPRQ, STRC, CCNI2, PTH1R, ACR, UPB1, GPR150, CCDC116, LYL1, RSPH10B2, DGAT2L6, MRGPRD, BZW1, H3C13, SLC25A34, GPHA2, YJEFN3, GPR174, GABBR1, SYCE1, TBX20, SRP9, COL19A1, FOXH1, COX6A2, SMPD3, GNLY, SVOP, TIMM17A, TULP2, SLC17A1, MRPS35, PVRIG, TECTA, RAB40AL, ATP5F1E, ADAMTS13, FAM180A, MSANTD1, HBQ1, PERP, MYOM1, MAMDC4, RGL3, PTK6, KRT85, SOX18, AMBP, PCDHGA8, SOD3, FCRL4, LRRC4B, AWAT1, TF, KANK4, SLC22A9, CDK1, FSCN2, TNFAIP2, ANGPTL6, WNT6, NHERF4, CD37, ANO2, NPIPA5, VWA3A, F11, OTC, TYMP, EDN3, PLA2G12B, ZFPM1, AMACR, CD22, TPPP2, ZACN, CCER2, KLK1, LEFTY1, DCDC1, HIGD1A, LRCOL1, CRB2, CSAD, GRM6, CHST8, NLRP1, GP1BA, NDUFB3, WT1, USP17L7, RPL22L1, ADAT3, ABTB3, UNC5CL, SRCIN1, CES1, DEFB136, LRRN4, ZNF80, KRTAP5-8, LPXN, CDH23, GRM2, NEIL1, CLGN, FREM2, CAPN12, SYPL2, KCNJ13, CYP4F12, AGR3, CACNA1A, ANXA13, CHST4, KCNJ4, COL22A1, PAX1, XAF1, TEX13B, NNAT, NGF, SPMIP11, PAK3, SEMA3B, NRXN2, ANKRD31, DNHD1, MASP2, SIX6, NFASC, SNX32, ST18, TRMT9B, TSHZ2, FETUB, CFHR5, SERPINA10, KREMEN2, RNASE8, RUNX3, CRIPT, SYNE1, ANO9, NR1D1, SLC8A2, DHRS7, KIRREL3, CFTR, GOLGA7B, RNF151, MORN2, SLC10A1, CYP46A1, PRKAG3, CLDN20, GREM2, SEZ6L, COX6C, CLEC3A, ZG16, SCN5A, MAD2L1, RHOXF1, KCTD19, PROB1, SLC22A14, COL13A1, FBXW12, POU2AF3, ZFYVE28, ZNF469, UBAP1L, NODAL, MAGEL2, H2AC8, OR3A2, RNF175, SEC14L3, PLCH2, DSCAML1, LRP1, RAG1, ARMH1, SELENOF, LHFPL7, GLO1, UCN2, PARP15, FOXD4L4, C2orf78, OR1L4, ADH1A, C12orf42, SLX1B, PLK5, BHMT2, SACK1E, SLC5A2, CD177, ITGAE, SLC4A5, OR2A14, DUOXA2, OR52I2, SLC5A11, SCART1, FXYD2, SH2B2, LDHAL6A, IQCN, RCVRN, ITIH3, SLC17A3, BCO1, IDO2, FCAMR, KIR3DL1, TNFRSF6B, MUCL3, MMP25, CYP26C1, MROH6, PBK, DAB1, RELL2, PRSS54, BAIAP2L2, GGTLC2, KLK12, ENTPD8, GPT, CNR2, MBL2, TRPV3, CYP2E1, DRICH1, STAG3, CLIP2, CKS2, CDHR5, SCGB3A1, CD72, TCF7L1, HIF3A, COL7A1, ID1, CDH16, GDF7, NPAP1, PGGHG, ENHO, SHROOM1, NIPSNAP3A, FAM25A, GDPD5, PTX4, CPA6, ATP1B2, RSKR, PHKG1, CCNP, FAM163B, PGCKA1, ESPNL, TERB2, FAM162A, UNC80, DPF3, NTN3, CYP2A6, ABCG8, PTCH2, P2RY4, CDHR2, TMEM82, GOLGA8A, GDPD4, ASTN1, FAM151A, SMIM23, DMGDH, ADAMTSL4, ANGPTL3, SLC35F4, MYO18A, LILRA1, ITGB7, TRABD2A, NPAS2, PLXNA3, MYCBPAP, LCNL1, ARMH2, ADCY4, ADH4, MT1HL1, TECTB, HSPE1, SOCS1, DYNLT4, GPER1, GOLGA8M, GLRB, C16orf96, TEX46, GLI1, NEUROG3, TEKT3, CBY3, SLC22A7, TRIML2, COXFA4, HPR, GALNT8, ELFN1, KRT86, RGPD2, CHAD, GUCA2B, LGALS4, H2AC12, SAP25, UQCRHL, OR2B6, TNFRSF25, GPR45, FAM241A, OR52N4, UROC1, NPIPB8, SIGLEC11, TRANK1, TRIM75, MEGF6, FXYD7, PTTG2, RSPO4, USP50, PABPN1L, UTS2R, USP17L2, CIMIP2A, HRNR, C20orf204, HABP2, HOXB2, CORO6, HUS1B, MRPS23, TSPO2, TMEM132D, MRAP, TWF1, GPC2, ICAM4, ACSM6, CHAC2, ECT2, ACOT1, UCN3, TTBK1, PCDHGA12, NUTM2G, SGCA, ATP6V1B1, NRG2, TNFRSF13C, CCDC136, PAMR1, MAFA, AKR1C1, LDLRAD2, OVCH1, AMH, IL23R, LCN1, RASA4B, ADCY7, GPR20, OTP, NR0B2, PIWIL1, VSTM2A, SLC24A2, C9orf50, SCN3B, CEACAM16, SRRM4, SDHAF4, NAV3, CARNS1, C2CD4D, NPIPB2, CCDC188, TCP10L, ANKS4B, CLEC4F, PCDHA8, CARMIL3, LTBP4, ADAM32, RGS7, MEP1B, FOXD4L3, H3-4, KCNT1, DAO, PRRT2, TOX, TUBB3, APOBEC3D, RAB33A, POU2AF2, CAPN3, GABRA2, LCE5A, MAP7D2, COL4A6, INSL3, SPATC1, NLRC5, TSPAN13, HLF, ARR3, AKR1C2, SLC5A9, RGPD3, LCAT, SLC13A4, NOTO, SLC16A11, GPRC5A, LIME1, SCOC, ITIH2, KCTD8, BTBD18, IHO1, PSMA2, KCNH3, CYP3A5, SPTSSA, HPD, RORB, COL5A1, ASB2, AMT, SPDYE5, GIPR, IL4I1, LIPC, PIPOX, EEF1E1, FAM86B2, KCNU1, XKRX, PKD1, MYEOV, NRGN, GEMIN2, H1-6, C10orf105, UCN, NANOS3, RNF207, DCST2, OTOF, CIITA, SYNDIG1L, MYO15B, ATP8A2, KCNC3, ARHGAP4, PAEP, CCL16, RAPSN, TRPV4, ATOH8, SLC27A6, KLHL35, TRIM74, ZNF648, AIRE, SHANK1, KLK13, TDRD10, MMP21, STOX2, LAMA3, NHLH1, IL17REL, CELF3, HJV, CLEC18B, FAXDC2, CXorf65, LINGO4, TSSK3, EPPK1, FIGLA, MYO3A, ZNF276, CTAGE9, KGD4, SCML4, CAMK1D, APOBEC3H, KRTAP1-5, PM20D1, HEATR9, STAT4, BTBD19, OR52D1, FBXL8, HAUS7, ANGPTL7, WDR86, SLC49A3, FOXB1, NRSN1, KIRREL2, CCN3, SHISA8, AMDHD1, SMR3A, MS4A18, POLR2K, PIANP, SYPL1

Column: 12964_2024_1977_MOESM2_ESM.xlsx-Table_S13-Supplementary_Table_13_Differentially_expressed_genes_between_the_high-_and_low-ACTL6A_expression_groups_in_WCDT_cohort
Genes (2149): AP2M1, BTRC, DLGAP5, CDH2, TP53BP2, NOL11, TMED8, SRP68, DARS1, CTCF, MAN2A1, SLTM, PPIL1, HASPIN, SHMT1, DERA, TSC22D4, ERRFI1, DKC1, OCIAD2, FOSB, MACROH2A1, PTK2B, LTBP3, H2AC21, CETN2, TIMELESS, NDUFA1, SERINC3, CDV3, RPA3, SERPINF1, ACBD3, VPS52, GPM6B, NUDT1, MCM3, ACTR3C, RAB39A, DCTPP1, ATP5IF1, H2AC12, ZIC2, MED4, MCMBP, DBF4, LONRF2, GOSR1, MRS2, RPAP2, ARHGAP31, EEIG2, SBNO1, SLC38A2, RRM1, ECPAS, STK38, RBMX2, TGIF1, SUMO2, TCTN3, RBBP5, TPR, LPAR6, GMNN, MCUB, RAD51C, EID2, SBK1, ZFYVE27, GMCL1, SGO1, CSAD, CBR1, CEP55, CFAP68, PURA, RAB29, SMC1A, SLIT2, SNRNP40, SMC2, NPDC1, CNOT10, SOCS7, CCDC117, AP2B1, LIN9, PYCR2, NET1, ZNF354B, FTSJ3, EEF2K, GTSE1, MBD6, POMP, RTL6, UCHL5, KIF23, ARAP3, GABRE, NBN, WEE1, DDX46, SPON2, POLR2D, NDC80, BCL3, KIFC1, DNPH1, ZNF627, FOS, FKBP7, NUP43, CNOT7, HNRNPF, YBX1, PBRM1, DNAJC13, NDFIP2, HSPE1, HNRNPH2, POLR1H, CDCA7, KPNB1, HYAL2, TAOK1, ANKRD29, PPM1G, AEBP2, IFFO2, MFHAS1, TSNAX, PRP4K, H4C3, EXT2, NDC1, CNOT6, OSBPL11, TAF2, RNF150, PPAT, NUDT5, RAB33B, PROB1, DNAJC15, RAMP2, TIMM21, C4orf46, ASF1B, MTMR12, PAFAH1B1, E2F1, GPN1, UCK2, PRDX3, CNOT8, PRCC, HEG1, FLVCR1, STK40, NSUN2, TMEM25, SLBP, TXNDC17, CDK4, DNAJC25, H3-3B, BTN3A2, EXOC5, LENG8, SMC4, TMA7, OAT, SLC4A1AP, KCTD3, MRPL16, TTC39C, RBSN, NIPSNAP2, MCCC1, ZNF669, PSMG3, IDH2, PREX2, ING4, MLF1, POLR2G, ACBD5, CDC45, PTTG1, RBM15, USP1, VPS35, DONSON, SDC2, IDE, LIPT1, ZFP36, MRPL34, CFDP1, EEF1AKMT4, OSGIN2, TMC4, HIPK1, PEBP1, EYA2, ZNF662, CCT6A, AGBL5, HOMER1, CSF1, MAD2L1, KDF1, MED14, ZNF334, IMMT, DCXR, MALSU1, ABCF1, RUNX2, SHCBP1, ARPIN, CDYL, NUF2, ALYREF, PDAP1, PTEN, GAR1, RHOT1, SPDYE5, SUMO1, NRM, CRKL, FXR1, KIF20A, CDCA2, EAF1, HAT1, MIS12, SUCLG2, HADHA, FAS, CYCS, RBM15B, SLC23A2, UBTD2, TIMCC, GLB1L, LIN54, PLK4, CD44, C2orf68, HMGCS1, RNF135, MBD4, CDK5R1, ATP5F1C, ARID4B, NUP93, H4C2, UGT8, PORCN, RHNO1, MRPL24, CDH26, NCAPG, GABPB1, UBL5, DDX41, CYTH1, PCYT1A, LRRC41, GNAI3, DDX42, DENND6A, TMX1, NGDN, TMEM203, ZDHHC17, TXNRD1, IDI1, IPO9, PARVA, TAF7, FAM111B, SDR16C5, SSX2IP, PCNX3, UNC5C, YWHAE, LHFPL6, AP1AR, MED13, CHAF1A, PBK, CBX1, PSME3, ERI1, STAU1, BTBD19, CENPL, ZNF525, MATN3, SNRPD3, CENPM, NETO1, MRPS5, DTNBP1, SENP2, ACYP1, GAS2L3, CD2BP2, VTA1, HILPDA, HJURP, URB2, TNK2, CSDE1, ALAS1, IK, TARS2, PPP2CA, STOX1, SLC38A10, PSMB6, SOX4, WWC2, UQCRC1, MRPL51, CDC25A, THOC7, GLOD4, BFAR, TTC8, NDUFS5, LYRM2, CIAO1, MGRN1, CCDC137, KCNC2, PIEZO1, TEK, OTULIN, SRSF3, SCML1, CPQ, DNASE2, KLF2, RAD1, ARK2N, COL12A1, OAF, MSANTD7, UBR7, CPLANE1, QKI, MPP7, ELK3, PIH1D1, NOP10, SNAPIN, PRPF4, NUP62, GSK3B, CHMP1B, MEST, NEDD1, WDR72, NUP153, PUF60, DOCK5, CDK5RAP2, PDCL, CERS5, ZNF367, CD81, ZSCAN29, VASN, MAPK8IP3, ESPL1, ADAR, USP37, CCL18, METTL18, PCDHGC3, TGFB1, AAGAB, DNAJC21, RFWD3, MAP3K7, HMGCR, BUD13, KIF2A, ACTR2, ITGB1BP1, OAZ1, FYTTD1, SLC25A22, NEIL3, CDC7, PPP1R7, CHMP2A, HMGXB4, MEPE, COQ5, ENO2, WDR89, CCT5, KLHL11, FN3KRP, ATP5PD, PTER, ARL13B, PPP1R8, NDUFS1, SRPX, METAP1, PPP4R3B, KIF2C, HNRNPA1L3, LRRC58, SLC9B2, CCDC91, VPS29, CEP350, RSF1, RFC3, PPP1R14C, C17orf75, TMEM94, C1QTNF1, TRA2B, P3H2, NME3, PPP2R5C, HYLS1, PATL1, TRIM59, EIF4EBP2, TRMT6, HOXB6, FAM185A, RBAK, ISG20L2, SPTY2D1, VPS45, BRCC3, CLTC, MMP12, IFITM5, UNC5B, MOB4, PDHB, G3BP1, FAM161A, FAF1, PRDX5, APELA, XRN1, ANGEL2, MED1, TMCO4, YWHAG, SNRPB, IQSEC1, GPATCH11, CCT8, GUCD1, CDT1, GNPDA1, LIN52, TMEM97, MCM10, RAB13, DESI1, UQCC2, CHAF1B, E2F3, NOB1, ATP5MG, BEX5, DHX36, POLR3F, MTRES1, TMEM120A, BCL2L11, APEX1, ABI1, PTPN23, SPOPL, HPRT1, GARNL3, LDB1, OPA1, MGME1, EPC2, COPRS, AUP1, CENPU, CCT3, ZNF385A, PEX13, PRCP, ABRACL, COQ10B, DTYMK, SPC25, NELFE, ATF2, SMPD1, FRAT2, ARHGAP35, MKI67, PHAX, PDCD10, E2F7, CEBPG, GRINA, BUB3, TATDN3, ZNF766, AZIN1, ZNF180, CHRAC1, FOXM1, HNRNPUL2, TRIM66, FH, CHCHD3, MTSS1, MRPL18, ENTPD6, ELMO3, LAPTM4B, NCAPG2, U2SURP, KLHDC3, ALDH1A1, PSMD4, VWA1, PCMT1, EIF2B5, TUBB, MPHOSPH10, CD24, CKS1B, CST3, DEPDC1, POMK, TCFL5, NSD2, ZCRB1, SNX12, PARP2, GBF1, NDUFA8, TAGLN3, CLSTN1, POMGNT1, NAP1L4, ORC1, HDGF, TOP2A, PNN, RAB11A, PLS1, IGSF8, KLK3, JOSD1, ERLIN1, VPS4B, ZNF43, LRR1, MED8, DCUN1D1, LRRC1, MTR, ASNSD1, RPL12, ZSCAN26, NEMP1, SUPT16H, ZNF28, RTCB, SYNGR2, HDAC1, HNRNPC, GDI2, IDUA, ORC6, SEC31B, MRPL27, CX3CR1, ELF3, POLR2F, NIF3L1, KCTD20, RHOJ, MRPS21, CNST, LPCAT3, CELF3, SKP2, METTL13, BRCA1, TARS1, PREPL, ZNF468, LARP4B, MED27, LMNB1, PAIP2, MIMS1, TBC1D3L, H1-5, FANCD2, GNAS, UBL4A, DEFB131B, SLC35A3, CDC123, PIAS4, KEAP1, TIPRL, NCDN, ST3GAL1, SP140L, SCMH1, SETD3, RPL13, PPFIBP2, NAA50, RAC1, RASGEF1B, CHCHD4, CEBPZ, TMEM14A, NDE1, PHF6, TACC3, NT5DC2, UBXN7, SREBF1, FSD1L, PSMD10, ELAVL1, CLU, CIP2A, CBX2, ATAD5, PSMC3, RBCK1, C3orf38, MIS18BP1, KMT5B, UBE2Q1, TRIAP1, ACAT2, ZNF622, TTC1, IQCB1, MYBL1, COL15A1, TBC1D31, ZNF93, LSM14A, GTPBP6, LAMA3, ARF6, EIF4A2, EXOSC9, EMCN, MLH1, APLNR, PRIM1, HMGB1, CKAP5, ST8SIA6, RPS6KA6, GPN3, GNPAT, SFMBT1, RBMS2, CAMK1D, IL6ST, SELENON, SEM1, RIOK1, TANC1, ENPP1, MRPS17, GSKIP, DHX16, SART1, PAPPA, PCLAF, HMGN3, PAM16, ADCY4, DTL, AURKB, RBBP4, POU5F1B, HSPG2, RRP36, ELF4, WDR82, TCF3, FARSA, PRRX1, SAMD1, POLQ, HELLS, PCDHB2, STAG1, PPP3R1, SMAD7, SF3B2, CEP20, POLD3, HNRNPM, MRPL14, GIGYF1, UTP11, CALM3, ZNF664, DLD, ABHD5, CCDC121, PARD6B, SERBP1, LAMA4, SDHC, RAD51AP1, RFNG, CHAD, EIF1B, GRK3, PIP5K1A, SMARCA4, H2AC20, SMC6, SYNE2, HMGN2, SPRY1, PIGL, INPP5J, FIRRM, TOPBP1, FGF12, APBB3, PAPOLA, KRABD4, CCNA2, PLPPR1, ADAMTSL1, TPCN1, EGFL7, TTK, ZNF253, RING1, ZEB2, IL1RAPL1, HNRNPU, ARMC8, NEURL1B, TRPC6, SNRPE, H2BC13, ENOX1, GATAD2B, ILRUN, ENTPD7, HSF4, SRSF2, TDP2, PRRG1, STIL, MED29, KDM1A, MRPL44, HNRNPA1, COLEC12, CBY1, GAB1, RNF5, SDC1, SLU7, MYL12A, CYP4V2, BLOC1S4, MRTO4, ATP1B2, PCED1A, FBXL14, NMU, CIT, REXO5, FAM13B, EIF2B1, TUSC3, H2AZ2, BAG2, GBA2, TRIM69, FGD5, SLC33A2, TAF15, MTHFD1, ARHGEF15, ATP13A1, MAT2A, LTBR, KIF4A, XPO7, CPSF2, PPP4R2, HECA, EXOSC3, MTNAP1, CTDSPL2, BLTP3B, MLF2, PPIL3, ENG, MFAP1, ICE2, RNLS, SUDS3, APOBEC3B, SRF, UBALD2, ZCCHC17, UPF2, RLIM, LAGE3, MED20, BEX3, TENT4A, CCNE1, ME3, PCM1, CPA3, HNRNPLL, SLC16A1, CISD2, TOMM20, RBPJ, PLEC, KIF24, DCDC2B, TEX30, CMTM2, GSTA2, BLTP3A, SLC25A27, BMS1, KLHL24, BTBD1, MYEF2, PIGW, LIMD1, DPYSL5, ARPC1A, PSD3, COPA, SFXN3, ESRP1, OTUD7B, MSL2, BLM, TUBD1, SGSH, DRG1, SUZ12, RNF113A, CDC23, PSMD14, ROBO4, RNF126, EDDM13, C6orf62, SEC22B, SAC3D1, ATP8A2, GPR21, ITGA10, HSPA9, KIF18A, TSN, MAGED2, CDCA4, LAMTOR5, BICC1, MBOAT1, TIPIN, RUVBL1, OSGEPL1, GABBR1, ECT2, ZHX2, NUP133, CKAP2L, TROAP, BMP8A, PANK3, EPDR1, PHGDH, CUL2, CENPW, MOSMO, HSP90AB1, MRPS18B, RPE, TNIP2, MRPS10, PCCB, CDKAL1, PIP4K2B, SF3A3, PHYH, ZNF507, PTH1R, PLPPR2, TICRR, EFHD1, SPAST, LYSET, CEP97, GART, CWC22, RNASEH1, HDAC7, CNPY3, SF3A1, UBA5, ENOX2, SUMO3, SLFN13, PRKDC, KCNC4, EDEM1, ETV3, MARCHF6, CASC3, CDCP1, MAD2L1BP, EXOC8, SLC43A1, ARHGAP6, RNF168, DNA2, TRAPPC2, PSMD1, CASP7, C1QL1, SLC36A1, UTP25, APH1A, CBX5, CDC42EP4, CLTA, RAN, RRN3, ATN1, USP13, LTV1, CGGBP1, NR2C2AP, TOX4, SGMS2, KCTD9, CCNB2, ANAPC7, NEK4, UNC50, RPF2, WWP2, FAM20B, TBX3, ITM2B, MAP2K5, WDR1, AAK1, RNF180, UTRN, DYNC2I2, NARS1, CENPO, IL3RA, ADAMTS9, MRPS6, LMNB2, CTR9, ZNF775, SNAPC5, NUCKS1, PHAF1, ZNF232, LRGUK, ZG16B, H2AC4, CLDND1, TES, PPP1CC, CCT4, DAXX, SIKE1, BCLAF3, TFF1, TEX52, SNRPA1, ETFB, DSN1, TMEM209, MTA2, POLR2H, UBAP1, AHR, ARPC3, SMAP2, ERCC6L, SHOC1, MEA1, RAMP3, MTIF2, RIMS2, RPL22L1, INTS7, DNTTIP2, PTGFRN, CCDC124, HLA-B, TTLL1, SLC25A44, CEP85, EVC, PLAA, TLK2, MNAT1, NFAT5, ARL5B, LAMTOR2, DARS2, ACAP2, KNTC1, CHCHD1, RRAGD, DNAJC8, EMP2, CRY2, QNG1, SLIT3, HSPA12B, MAPRE1, PHF3, NOL7, PLEK2, DDX11, AKAP9, RAD51, TBKBP1, HIP1, UNG, MRPL35, ST13, TMEM11, TPSAB1, SSRP1, CENPE, PIGBOS1, SHROOM4, ZSWIM8, MRPL39, FRK, STYX, CCNL2, IRS1, MCM5, PTGER4, PITPNB, RAB5A, DHFR, OPTN, RAD17, AGGF1, CDCA3, MEX3A, ARPC4, MRPL9, TENT5C, SLC9A7, HADHB, FYRD1, NLRP2, TSPYL2, CLEC14A, ADARB1, DNMT1, TOMM22, TIMM23, TNS2, UBE2K, COQ4, GTF3C5, RAB25, WDR76, FHIP2A, ARHGAP11A, TUNAR, TUBG1, CRK, USP39, YEATS4, ZNF791, DDX1, ALG13, FBXO45, NUP62CL, NDUFB3, ZSCAN16, KRAS, TRIR, UBA2, ZNF548, AK5, STARD7, RIT1, PTCH1, H4C14, ZBTB16, MRC2, CCDC59, PRKCI, NR2F2, CDKN2A, SPG21, VAMP8, PYROXD2, PPP2R5D, ZNF124, ADSS2, HEXIM1, ACTB, MTBP, HFE, SRSF7, ANKS1B, PSMA3, REX1BD, LDLRAD3, PBOV1, NUP88, LRRC20, DHTKD1, PRPS1, MRPS31, DVL3, FASTK, SNRPD1, TAB3, FOLH1, FANCI, TYRP1, FAM193B, DYNLT1, BRI3BP, TMEM179, ANKRD65, NME1, AGPAT5, SLC30A9, KIF14, KLF11, PHF12, MSI2, AHSA1, PPP1R3B, MACIR, RIF1, NDUFS6, ELL2, ANLN, HNRNPA2B1, REXO2, CNOT9, PCDHB4, CD83, DNAJC7, IRF2BP2, ISOC1, SNX6, CHEK1, HID1, ITPR3, CDC26, CDCA5, FBXO28, EMB, LRRC4, JPT2, DIAPH3, ZFHX3, SLC4A4, FIGNL1, OR51C1, RTF1, CENPH, MCUR1, SLC22A5, POGK, TGFB3, BCAM, C1orf56, AGTR1, KDM3B, KPNA4, UBQLN4, ZNF711, YY1, PLAAT3, HNRNPD, FUS, RALA, NMT1, TCTN2, F11R, PRDX1, EDA, H1-4, HMCES, CDC6, RMI2, COX6C, VMA21, HPSE, CDKN2C, LSM3, DBR1, AURKA, GTPBP4, MRPL28, OXSR1, H3C3, FBXO5, PSMA5, KLHL9, PIK3CB, CRY1, WRNIP1, DCAF13, CDKN2D, SNRNP200, VDAC1, YY1AP1, NEK11, EXOSC2, TAGLN2, ZFP36L2, COQ2, TIMP3, SOCS4, SNRNP25, S1PR1, VIPAS39, CSF1R, CLCN6, MRFAP1L1, XPOT, CTNNA1, ILF2, NIPSNAP1, MORF4L2, ATG5, DLG1, ARL8A, MAD2L2, TBC1D23, DYNC1LI1, DENR, E2F2, PLK1, KNL1, C8orf34, FOXC1, PTPN11, MSL3, GSTK1, S1PR3, CYP39A1, WDR5, MAPK13, FBXO44, SLMAP, RDH14, CDC73, KAT7, TRIP13, MCM4, MCM6, BUB1B, SPATA18, ZBTB41, SKA2, SNRPG, TSPAN18, SMARCA5, BUB1, MXD4, RSRP1, VIRMA, CENPA, AKAP17A, CA13, GPR4, CMAS, ARHGEF35, EBAG9, UBE2V2, NEDD8, SLC25A5, PSMB3, SAE1, MRPS7, CSTF3, SACK1D, FZD1, PPP3R2, RNGTT, RPA2, PRICKLE3, SIRT1, BOD1, SH2D3C, PLIN2, UTP18, GTF3C4, SP4, PAK2, UBN1, ARHGAP18, INVS, ZNF148, NUP50, BCAS2, PFKP, VIPR1, SRSF1, CDC20, QRSL1, TPX2, SAFB, ENTPD1, ENY2, HMGN4, MMP15, PSMD12, SPRY4, ISCA2, SNX4, HIRIP3, H2BC9, CHML, JRKL, TSPAN1, NINJ1, PHF20, ATF1, UBA3, RGCC, BLOC1S5, GMPS, GGNBP2, TFRC, VWDE, METAP2, SPDL1, MYL6, TK1, CYYR1, MRPS35, SYNE4, EPAS1, SMPD3, ATP5PO, BLZF1, COMMD2, ABHD3, RBBP8, SDHAF3, PLEKHG4B, TBL1XR1, PAF1, HNRNPR, RBM17, DCP2, DMP1, MCM2, CEP63, EDNRA, ZNF257, KANK1, DCAF12, STX6, TRAPPC14, LSM2, DYNLL2, EPRS1, PHOSPHO1, CEP72, TMEM41A, DLST, PIP4K2A, CDK2, JAM2, SYCP3, ABCA5, CUL3, ZNF620, DCAF1, YIPF2, STAB1, KLHL12, PFKFB2, TASOR2, BRIP1, ASPM, POLR2B, ENSA, RAD23A, SEC11A, RSPH1, AATF, PSMD11, SLC39A13, RPL7L1, DNAJC22, APCDD1, LEO1, UFC1, SIK2, CCNF, PUM2, BUD31, KIF11, CDC40, HSP90AA1, CALM2, NUCLEOLIN, H3C2, ABI3BP, RPA1, RFC4, TMEM138, MAN2A2, DUSP7, AGRN, NDUFB9, PEX11B, UMPS, SYTL1, PSD4, EIF2S2, ARPC5, MSL1, CEP135, HNRNPAB, ADRB2, SERTAD2, QTRT2, EAPP, CNBP, NDUFAF4, CAND1, ASF1A, PMAIP1, COPG1, GFM1, ARNT, RFC5, UCP2, FBL, SPAG5, RFC1, CELSR3, SH3BP4, OLFML1, KLK2, NUP85, HOXB5, TXNDC15, ASB7, CPED1, PSMG1, CCDC47, CCDC159, TOP2B, GOLGA7, PPP2R5A, TRIM39, COG1, JCAD, APLP2, CNNM1, NUP107, PDE6D, NCBP2AS2, FANCA, NOL10, G3BP2, TFAP2C, SP7, HPN, NRBP2, BSPRY, THAP10, RIPPLY3, HSD17B8, EIF5, ZNF165, TMEM45B, UBR4, SMG8, CHPF2, FEN1, CAMSAP1, CENPQ, LYAR, XPO5, HNRNPH1, UHMK1, RFC2, NXT1, KHDRBS1, SNU13, IPO8, YWHAQ, CDC5L, IMP3, RHBDF1, SPDYE21, NCEH1, PRPF38A, EZH2, TRIP6, OXCT1, TMOD3, ZNF317, API5, PPID, CD47, HNRNPH3, MED21, GRPEL2, XRCC5, HNRNPK, POLR1C, TRIM37, NEK2, PARP6, NAP1L5, MRPL3, TASOR, RBM38, BAG5, C1orf198, CDC25C, RO60, PARP1, HDAC2, PALB2, GGPS1, ZNF813, ZNF718, PSMA4, TIMM17A, DNAJC19, C9orf78, ATG3, PSMC5, GTF2A1, PCNA, ECI2, MIS18A, SYVN1, TM7SF3, SGPP1, BBS7, POC1A, PRMT2, MUC1, CKAP2, VBP1, COPS4, SET, AP1M2, HAUS1, ZNF100, TMEM101, HROB, LATS2, CCDC43, NECTIN2, ZNF184, SNRPC, SLC35B2, MASTL, TBCC, WDR53, LTAP1, ZWINT, PRKAB2, CLSPN, ANP32B, SGO2, GTF3C6, ACP1, TACO1, PSPH, TMEM175, NUP155, UBAC1, IREB2, DNAJB11, ESCO1, ZBTB9, CCNB1, TMEM183A, HAX1, TMPO, IFT81, NUDT15, CEP57, UGP2, MAGI3, GINS1, RAD21, CALCOCO1, CEP128, SF3B6, BABAM1, EID1, TMEM184A, MIB1, GEMIN2, TMEM245, CLINT1, ELAVL2, NOAZFP, PLEKHA2, PYGO1, AKIRIN2, HPF1, SEC62, SNX27, TAF11, PRR11, TNKS, RBPMS, DELE1, MAST4, DMAC1, ZWILCH, SNW1, MATCAP1, RAI2, ATIC, MRFAP1, VPS72, ZNF521, TSR1, ARPC2, TM4SF18, KIAA0319L, RC3H2, ATAD2, RIPOR1, DUSP22, TIFA, SUV39H2, RTP4, RRM2, GOLPH3, CASP3, PDCL3, DCLRE1B, NCAPH, MYO1B, WDR5B, RMND5A, FAM32A, WNK3, MTMR4, CNOT12, NDST1, MAP9, FHOD1, RSRC1, WDCP, PFDN2, DDX39A, NFYA, FMR1, PHF19, DCUN1D4, POLDIP2, DSP, C9orf40, TMEM9B, NUDC, ARL3, NOTCH4, MACROH2A2, NCBP2, CACNB3, NAPG, MELK, VRK1, MCM7, ZNF440, XPO6, NUP205, MRPS23, NECAB3, CD302, RUVBL2, ZNF830, PDCD2L, YPEL5, SMIM20, THOC3, PIGC, HAUS6, RFTN1, TGFBR2, UBE2T, IRF6, LSM4, MAGEF1, NANP, ARV1, RCOR1, CCNE2, PTMA, VANGL1, RNF7, CWC15, RANBP1, COP1, PHYKPL, ARLN, HNRNPL, WIPF2, SMARCC1, SF3B1, NCOA5, CDCA8, RAB22A, TCF20, LPAR2, PSMD2, GCH1, NDUFB6, PRPSAP1, TNFRSF1A, PPFIA2, ARPP19, E2F8, PNPLA2, KMT2D, PLEKHH1, SAP30, MFN1, PRSS48, YWHAZ, SYF2, VPS41, GOLPH3L, DPYSL3, ENTREP1, CDC14B, DDX52, COPS6, GHITM, CARD19, CREB1, KRCC1, SCUBE2, MTHFD2, ATXN2, TOMM70, MMUT, PLXNB3, H2BC7, APPL1, ESRP2, MRPL22, FLAD1, TRAPPC3, NFKB1, NEIL2, STAM, PRELID3B, BCCIP, ABLIM3, KPNA2, EFL1, DESI2, HBS1L, PSMB9, FCMR, NAPB, SLC9A9, MSH2, CENPI, USP36, PAQR7, SPDYE2, IKZF3, HLTF, CASP6, ZNF714, UHRF1, CCNY, SEH1L, CCDC28A, NPIPB4, HOXB7, NASP, PRUNE1, TM9SF4, NCAPD2, PAICS, GTF3C2, RAB23, TMEM144, PER1, H3-3A, CENPF, CKS2, PIGX, PDIA6, RASAL2, AHCYL2, EIF4A3, MDH1, UBE2C, ATP5PF, SKA1, ABCF3, HEATR1, RIBC2, SENP5, CDK1, CHD8, SH3GLB2, MYBL2, TPMT, OMD, NDUFA12, DDR2, ANP32A, FDFT1, ZC3H15, POP7, RCBTB2, CBX3, RAB1A, RARS1, ZNF623, DCLRE1A, STRBP, MAP3K13, ENOPH1, SPTSSA, ANKIB1, DCAF11, COL9A2, MEX3D, RBM7, MRPL19, H2AC14, GLRX5, GRAMD1A, CACYBP, XRCC2, BRIX1, DHX40, MMADHC, NDUFB5, GGT5, ZNF451, SCP2, IL1R1, BARD1, SEC61G, TFDP1, SIDT2, ZMYND11, HNRNPUL1, B3GNT5, FBXO34, PPM1D, CASP8AP2, DROSHA, ZNF706, XRCC6, R3HCC1, MORF4L1, HMGB2, INCENP, GRIN3A, ZNF134, SLC25A40, PMVK, STMN1, CHCHD2, OARD1, CAPN9, RBL1, DENND1A, LYPD6, JPT1, H4C5, BMF, GNL2, CEP290, PSMB5, EMP1, FBP1, SLC38A7, CAMK2N1, ZNF3, C5orf22, PANX1, SLC25A11, PALMD, DTX3L, AMFR, DPY30, CLPX, SDE2, EPOP, TYW1, RACGAP1, CHMP4B, KIF15, IMPA2, ZBTB18, ZNF770, OCIAD1, LNPK, NNT, SAFB2, TPM3, TTC32, PLBD2, PEG10, SRRM2, KDM1B, MRFAP1L2, SESN3, NUB1, BCL9L, RHOA, MAOA, DEPDC1B, C14orf119, ZNF189, ATAD1, RPAP3, LRPPRC, SEPHS1, BAIAP2L2, UTP3, GTF3C3, POLL, HPS1, PDIK1L, SIN3A, FMNL3, SPATA20, SPC24, MTFR2, MKRN1, ZNF845, ANKRD27, PCK2, AMBRA1, AQP1, SMU1, PSMB2, CPSF3, PWP1, LRP2BP, KIF18B, FBXL7, PRSS23, BIRC5, RNF4, SDF2, TBP, CHTOP, FLNB, ARPC5L, BET1L, GRPEL1, KLHL2, KNSTRN, SHC2, COMMD3, CSNK1G1, PSMB4, ETF1, HMMR, ANKRD52, TCF19, MYO19, ADGRL4, PLPP2, HMGB3, APAF1, SMC3, GRHL1, CCP110, SKA3, SRP54, MAN1C1, PSIP1, COIL, ANP32E, CHPF, TP53I11, FAM241B, TCEAL4, TCP1, ARFGAP1, EXO1, MDC1, STMP1, DHX9, ATP6V1D, BAZ1A, CNTRL, PNPLA4, CCDC120, RUSF1, SEPTIN2, WDHD1, ZBTB21, SYNCRIP, RNMT, LSG1, EMC7, BAZ1B, TMEM106C, EIF2S1, WNK2, ATP2A3, ERBB2, ZBTB14, IFITM2, SRP14, CAPZA1, PPIA, NEDD4L, ZNF746, SRP9, PSMC2, TARDBP, CDH5, BEX2, ABCG2, SLC9A1, ZNF639, DEK, RBM22, SLC25A3, OTUD4, PI4K2B, CNFN, TTF1, H2AZ1, MCIDAS, NUDT21, YME1L1, HSPA4, CLOCK, HTATSF1, RMI1, FKBP4, KDM7A, FSAF1, NDUFS2, ASH2L, COQ3, MRPL11, GRSF1, CERK, ZNF467, ACTL6A, PURB, KLHL7, ZNF738, TMEM47, TBCCD1, THUMPD3, COPG2, CEP70, GNA13, PYGO2, GINS2, COPB2, E2F4, PAIP1, ISY1, MSH6, HM13, IGFBPL1, PODXL, TSEN15, PTPRM, RBM8A, PDCD5, DIXDC1, RHEB, MBTD1, MRPL47, MRE11, SPARC, PUS7, RANBP6, PTPRB, FEM1B, HSPA14, RFTN2, RECQL, MLLT6, CDKN3, POLD2, SNRPF, BPNT1, YWHAH, USP48, AHCTF1, RRP15, HNRNPA3, MRPL33
